Paper: PMC11491452
Gene lists read by software from the paper's tables and supplementary files (Rummagene). Names were converted to human gene symbols, whatever the organism studied; row order is not kept.

Column: 41598_2024_Article_75561.nxml-Table_1-Atom_1
Genes (12): C7, MIEN1, C6, POLR3F, BBS9, NUCLEOLIN, CD82, C5, TBL1XR1, C4A, C2, PLAC8

Column: 41598_2024_Article_75561.nxml-Table_1-Atom_3
Genes (10): C5, C9, C2, C12orf57, POLR3G, C7, C4A, SUPT20H, C3, C6

Column: 41598_2024_Article_75561.nxml-Table_1-Atom_5
Genes (7): C6, C7, C12orf57, C3, C4A, C5, C2
